Paper: PMC5207668
Source: Rummagene, which extracts columns of genes from supplementary tables. Genes are given as human symbols even where the study used another organism, and not in the table's order.

Column: pone.0169351.s006.xlsx-Sheet1-external_Gene_name; pone.0169351.s004.xlsx-1201_out-Gene
Caption: the alcohol-treated (3422 genes) and experimentally-naïve alcohol-vulnerable (1201 genes) data sets contained 525 genes (**S4 Table**)  List of 525 Differentially Expressed Genes Held in Common between Alcohol-Exposed and Alcohol-Vulnerable Cranial Neural Folds.(XLSX)  Click here for additional data file
Genes (1037): ABCA7 ABCB11 ABI1 ACLY ACSBG1 ACTB ACTC1 ACTG1 ACTG2 ACVR2B ADAM12 ADAM17 ADAM9 ADAMTS1 ADAMTS6 ADAMTSL1 ADCY6 ADD3 ADGRL3 AFDN AGAP3 AHNAK AK2 ALDH18A1 ALDH1A2 ALDOC ALG6 ALG8 ALYREF ANKRD9 ANP32B ANP32E ANTXR2 ANXA2 ANXA4 AP2M1 AP3M2 AP3S2 AP5M1 APH1A API5 APLNR APOA1 APOB ARB2A ARCN1 ARF1 ARF6 ARFGAP2 ARG2 ARHGDIG ARK2C ARK2N ARL1 ARL15 ARL6IP1 ARL6IP4 ARMC8 ARNT ARRDC3 ARSJ ASCC1 ASH1L ASH2L ASTL ATAD1 ATN1 ATP13A4 ATP1A1 ATP2B1 ATP5F1A ATP5F1B ATP5F1D ATP5MC1 ATP5MK ATP5PD ATP6AP1 ATP6V0B ATP6V0C ATP6V1A ATRX AUP1 AURKAIP1 AUTS2 B2M B3GALT6 B3GNT2 B4GALT4 BABAM2 BAHCC1 BASP1 BAZ1A BAZ2A BCAR1 BEND5 BET1 BICDL1 BIN1 BLCAP BLM BRD2 BRSK2 BSG BTF3 BTG1 BUD13 BUD31 C19orf44 C1QBP C5orf24 CA9 CACNA1E CADM1 CALR CAPG CAPRIN1 CAPZA1 CAPZB CARF CBFB CBX1 CBX3 CCDC102A CCDC125 CCDC50 CCDC73 CCNH CCR7 CD109 CD151 CD164 CD47 CDC26 CDC42 CDC42BPB CDCA2 CDCA8 CDH1 CDH11 CDH2 CDK10 CDK5RAP1 CDON CEMIP2 CENPA CENPH CENPN CEP68 CEP78 CER1 CFC1 CGN CHAF1A CHCHD2 CHD6 CHKA CHRD CHRNA10 CHST12 CHURC1 CIAO1 CITED2 CLCN6 CLDN12 CLDND1 CLK1 CLK3 CLSTN1 CLSTN3 CLTA CNNM4 CNTFR COL16A1 COL4A6 COL9A2 COLEC12 COLGALT1 COMMD3 COPA COPG1 COPS5 COX5A COX6C COX7C COX8A CPLX2 CPN1 CPSF2 CPSF7 CR1L CRABP2 CREB5 CREM CRLS1 CROCC CRY2 CRYM CS CSDE1 CSNK2A2 CSPG5 CSTA CTNNB1 CTPS1 CTSD CTSV CUL4A CXADR CXCL12 CYP26A1 CYP26C1 CYP51A1 DACH1 DACT2 DAG1 DARS1 DBI DBN1 DCAF12 DCAF13 DCAKD DCBLD2 DCTN3 DDOST DDX27 DDX46 DEF8 DEPDC1B DES DGCR6 DIRAS1 DISP2 DKK1 DKK3 DMXL1 DNAAF2 DNAJB11 DNAJB2 DNAJC1 DNAJC2 DNAJC30 DNAL4 DNMT3A DOHH DPM2 DPP7 DPP9 DRC5 DSTN DTX4 DYNLL2 DYNLRB1 DYSF EBNA1BP2 ECE1 EEF1A1 EEF1B2 EEF2 EEF2KMT EFNA5 EHBP1 EIF1 EIF1AY EIF2AK1 EIF2D EIF3D EIF3K EIF4A2 EIF4E2 EIF4EBP1 EIF4G1 EIF4G2 EIF4H EIF5A2 EIPR1 ELMO1 ELOA ELOVL1 ENO1 ENO2 EPCAM EPHA4 EPHB6 EPHX2 EPS15L1 ERP29 ETFDH EXOC3L1 EXOC4 EYA3 EYS FADS2 FAM181B FAM3C FAM43A FANCC FAT1 FBLIM1 FBLN1 FBN2 FBRSL1 FBXO21 FBXO22 FBXO28 FCRL2 FCSK FGF13 FGFR2 FHIP2B FHOD3 FLT4 FLVCR1 FOXM1 FPGS FRZB FSCN1 FST FSTL1 FTH1 FUBP1 FUS FUT4 FXYD6 FZD4 G3BP1 GALNT6 GAMT GAPDH GATA6 GCSH GDI2 GET1 GHDC GHITM GJC1 GLDN GLE1 GLUL GMEB2 GNAI3 GNB1 GNG7 GNPTAB GOT2 GPC4 GPC6 GPRC5C GPX4 GRAMD2B GREB1 GRIP1 GRK5 GSK3B GSN GTF2IRD1 GTF3C6 GUCA1C H2AZ1 H2AZ2 HADHA HAUS6 HDAC8 HDDC2 HDLBP HECA HIP1 HIPK2 HMGA2 HMGN1 HNF1A HNRNPA0 HNRNPA2B1 HNRNPA3 HNRNPAB HNRNPD HNRNPH3 HNRNPK HNRNPR HOXA1 HP1BP3 HPS1 HSBP1 HSD17B12 HSP90AA1 HSP90AB1 HSP90B1 HSPA8 HTRA1 HTRA2 IAH1 ICMT ID2 IDH2 IFRD1 IGBP1 IGF2BP3 IGSF21 ILDR2 ILF2 IMMT IMPDH2 INPP5A INTS14 IPO11 IPO7 ISL1 ITGB3 ITGB5 IVNS1ABP JADE3 JAG1 JMJD1C JPH3 KANK1 KARS1 KAT2A KCNG3 KCNH5 KCNQ2 KCTD2 KIF21B KIF26A KIF7 KIFC3 KIRREL3 KIT KLHL36 KMT2C KPNA2 KRT18 KTN1 LAMA2 LAMC1 LAMTOR1 LAMTOR5 LAPTM4A LARGE1 LARP7 LASP1 LBR LCMT1 LDHA LEPROTL1 LGMN LIMS1 LIMS2 LIN28A LIN28B LMAN1 LMF2 LMNB2 LMO1 LNX2 LONP1 LPAR2 LPP LRP1 LRPAP1 LRRN1 LRWD1 LSM1 LSM12 LTF LUC7L2 MACO1 MADD MAGOH MAK16 MAML2 MAN2C1 MAP2K5 MAP7D1 MAPK6 MAST4 MAU2 MAX MCAT MCC MCM3 MCM5 MCRS1 MCU MDK MEAF6 MED16 MELK METRNL MFAP2 MFSD1 MFSD12 MGST1 MID1 MINDY2 MIS18BP1 MKS1 MLLT1 MMD MMP15 MNAT1 MON1A MPI MPPED2 MRPL17 MRPL28 MRPL50 MRPL9 MRPS17 MRPS21 MRPS27 MRPS30 MRPS34 MRPS35 MRTO4 MSN MT-ATP6 MT-CO1 MT-CO3 MT-CYB MT-ND2 MT-ND3 MT-ND4L MT-ND6 MTA1 MTBP MTFR1 MTM1 MTPAP MTREX MVD MXD4 MYBL2 MYCN MYH10 MYH9 MYL2 NAA20 NAA38 NAA50 NACA2 NARS2 NASP NCAPH2 NDUFA1 NDUFA5 NDUFAF2 NDUFB6 NDUFB8 NDUFB9 NDUFS5 NDUFS7 NDUFS8 NEDD4L NEFM NEIL3 NET1 NFE2L1 NFS1 NFU1 NKX2-5 NKX6-2 NLRC3 NOA1 NOL12 NONO NOP2 NOP56 NOPCHAP1 NPM3 NR2C1 NR6A1 NRBP1 NRDC NRP2 NSA2 NSRP1 NT5C1A NT5DC2 NTRK3 NUAK2 NUDT16L1 NUMA1 NUP214 NUP62 OAZ1 ODC1 OFD1 OIP5 OLFML2A OLIG2 OMA1 OPCML OPHN1 OPTC ORC1 OTUB1 OTUD5 P3H3 P4HA3 P4HB PABPC1 PAF1 PAFAH1B2 PAICS PAIP2 PAM PAN2 PARD3B PARP16 PCDH8 PCGF3 PCID2 PCIF1 PCNA PCNP PDHA1 PDIA4 PDIA6 PEBP1 PELI2 PES1 PFDN2 PFN2 PGAM1 PGM1 PGRMC2 PHB2 PHC2 PHLDB1 PIAS4 PIGG PIK3CB PKDCC PKM PLCH1 PLOD1 PLOD2 PLPP1 PLPP2 PLXNA2 PNKD PNN PNRC1 POFUT4 POLA1 POLE2 POLR1D POLR2I POLR3K POMC POMT2 POPDC2 PPIA PPIG PPIH PPM1G PPME1 PPP1CB PPP1R14C PPP1R1B PPP1R2 PPP1R36 PPT1 PRDX1 PRELID1 PRPF39 PRRC2C PRTG PSMA2 PSMA5 PSMB3 PSMD11 PSMD13 PSMD2 PSMD6 PSMD9 PTGDS PTGR1 PTK7 PTPMT1 PTPRA PTPRF PTPRS PUS1 PYGO2 PYURF QSER1 QSOX2 RAB11A RAB18 RABIF RACK1 RAD1 RAD17 RAD23B RAD51B RAD9A RAE1 RANBP2 RARS1 RASAL2 RASGEF1A RASSF8 RBBP4 RBM17 RBM24 RBM34 RBM5 RBMS2 RBPJL RC3H2 RECQL4 REG4 RETREG3 RFC3 RFXAP RGMA RMND5A RNF13 RNF145 ROMO1 ROR2 RPE RPL10A RPL12 RPL13 RPL14 RPL18A RPL19 RPL21 RPL22 RPL23 RPL23A RPL24 RPL26 RPL27 RPL29 RPL30 RPL31 RPL32 RPL35 RPL35A RPL36 RPL37 RPL37A RPL38 RPL39 RPL5 RPL6 RPL7 RPLP0 RPLP1 RPRD1B RPS11 RPS12 RPS15 RPS17 RPS2 RPS23 RPS26 RPS27A RPS3A RPS4X RPS6 RPS8 RRM1 RSBN1 RTF1 RTN4 RTN4IP1 SALL1 SAV1 SCAF4 SCAP SCARB2 SCD SCG2 SCG3 SCN8A SCNM1 SCP2 SDHC SEC11C SEC13 SEC61A1 SEC61G SEMA3G SEMA4G SERF1A SERINC1 SERINC5 SET SETBP1 SETD9 SF3A1 SF3B4 SFMBT1 SFRP1 SFRP2 SFT2D1 SGCD SGO1 SGSH SH3BGR SH3BGRL3 SHC1 SIKE1 SIL1 SLC12A4 SLC16A1 SLC16A9 SLC20A1 SLC22A23 SLC29A4 SLC30A1 SLC30A5 SLC33A1 SLC35E2B SLC37A2 SLC38A10 SLC38A7 SLC39A11 SLC43A3 SLC4A7 SLC7A3 SLC8B1 SMAD2 SMAD6 SMAP2 SMARCA5 SMARCC1 SMARCE1 SMC2 SMC5 SMPD1 SMPDL3B SMYD2 SNAP23 SNAPC3 SNAPC4 SNED1 SNRPD3 SNRPF SNX12 SNX4 SOCS1 SOD1 SOX11 SPEN SPG7 SPON1 SPRTN SPRYD3 SPTBN1 SPTBN2 SPTLC1 SREBF2 SRF SRFBP1 SRP19 SRP68 SRP72 SRP9 SRPK1 SRRM1 SRSF1 SRSF2 SRSF3 SRSF5 SRSF6 SS18 SSR1 SSR2 SSR3 ST3GAL4 STAMBPL1 STOML2 STRN3 STT3A STXBP1 SUB1 SULT1E1 SUMO2 SUMO3 SUPT5H SVEP1 SYN3 SYNGR2 SYT11 SYT8 SZT2 TACC3 TAF1D TAF2 TAGLN TAOK3 TARDBP TASP1 TBC1D9B TBL1XR1 TBX5 TBXAS1 TBXT TCEA2 TCF12 TCF4 TCF7L2 TCTN2 TEAD1 TEDC1 TES TFRC TGFBI THBS4 THG1L TIMM13 TIMM8A TK1 TKFC TLE1 TLE4 TLL1 TM9SF3 TMA7 TMED2 TMEM120A TMEM131L TMEM132D TMEM167A TMEM175 TMEM178B TMEM184B TMEM220 TMEM258 TMEM35A TMEM38A TMEM59 TMSB4X TMUB1 TMX2 TNC TNNT2 TNPO3 TNRC6B TNS3 TOMM70 TOR1AIP1 TOR1B TPM1 TPM4 TPP1 TPR TPT1 TRA2A TRAPPC3 TRIM55 TRMT61A TSN TSNARE1 TSPAN13 TSPAN3 TTC14 TUBB TUBB2B TUBG1 TXN TXN2 TXNDC12 TXNL4B TYMS UBAP2 UBE2M UBE2O UBE2T UBE3A UBLCP1 UBR4 UFL1 UGGT1 UGT8 UNC119B UNC13C UNG UQCR10 UQCR11 UQCRQ USF1 USP19 USP22 USP37 USP5 VASH1 VAV3 VDAC2 VIM VPS26B VPS41 WBP11 WDR36 WDR5 WDR77 WDR82 WDR83OS WFS1 WLS WNT4 WTAP WWP2 XIRP1 XPA XPO5 XRCC4 YBX1 YTHDC2 YTHDF2 YWHAE YWHAQ YWHAZ ZC3H13 ZC3H18 ZCCHC2 ZCRB1 ZDHHC6 ZFHX4 ZFYVE21 ZFYVE26 ZIC1 ZIC3 ZMYND10 ZNF503 ZNF521 ZNF593 ZNF609 ZNF644 ZNF706 ZPR1 ZRANB2 ZWILCH

Column: pone.0169351.s006.xlsx-Sheet1-external_Gene_name_2; pone.0169351.s007.xlsx-SB_out_txt-Gene_name
Genes (449): ABCA7 ACTB ACTC1 ACTG1 ACVR2B ADAM17 AGAP3 ALDOC ALYREF ANP32B ANTXR2 ANXA4 AP3S2 APH1A APLNR APOA1 ARHGDIG ARK2C ARL1 ARL6IP4 ARNT ARRDC3 ASCC1 ASTL ATP5F1B ATP5F1D ATP5MC1 ATP5MK ATP5PD ATP6V0C ATP6V1A AUP1 AURKAIP1 BIN1 BSG BTF3 BUD13 BUD31 C1QBP C5orf24 CALR CAPG CAPRIN1 CAPZB CCDC50 CD109 CD164 CD47 CDC26 CDCA8 CDK10 CEMIP2 CENPA CGN CHAF1A CHCHD2 CHRD CHURC1 CIAO1 CLCN6 CLDN12 CLK1 CLK3 CLSTN1 CLTA COL16A1 COL9A2 COMMD3 COX5A COX7C COX8A CPLX2 CRABP2 CROCC CSDE1 CSPG5 CTSD CXCL12 DACT2 DBI DBN1 DCAF12 DCAKD DCBLD2 DCTN3 DDX27 DES DKK1 DMXL1 DNAJB11 DNAJB2 DNAJC2 DNMT3A DOHH DPM2 DPP7 DSTN DYNLRB1 DYSF EBNA1BP2 EEF1A1 EIF1 EIF1AY EIF3D EIF3K EIF4E2 EIF4EBP1 EIF4G2 EIF4H EIPR1 ELOA ELOVL1 EPHA4 EPHB6 EPHX2 EXOC3L1 EXOC4 EYS FAT1 FBLIM1 FBLN1 FBRSL1 FBXO22 FCRL2 FCSK FHOD3 FLT4 FLVCR1 FPGS FSTL1 FTH1 FUBP1 FUS FXYD6 FZD4 GALNT6 GAPDH GATA6 GNAI3 GNPTAB GPX4 GRIP1 GSK3B GTF3C6 H2AZ1 H2AZ2 HDAC8 HDDC2 HDLBP HECA HIPK2 HNRNPA0 HNRNPA3 HNRNPAB HNRNPD HNRNPH3 HOXA1 HPS1 HSBP1 HTRA2 IAH1 IDH2 IFRD1 IGBP1 IGSF21 ILDR2 ILF2 IMMT IVNS1ABP JADE3 JPH3 KARS1 KCNQ2 KIFC3 KIRREL3 KIT KLHL36 KRT18 LAMC1 LAMTOR1 LAMTOR5 LIMS2 LIN28A LIN28B LNX2 LPP LRRN1 LSM1 LSM12 LTF LUC7L2 MAGOH MAK16 MAN2C1 MAX MCAT MCRS1 MDK MELK METRNL MFAP2 MID1 MLLT1 MMP15 MPI MRPL17 MRPL28 MRPL50 MRPL9 MRPS21 MRPS34 MRTO4 MSN MT-ATP6 MT-CO1 MT-CO3 MT-CYB MT-ND2 MT-ND3 MT-ND4L MTM1 MVD MYCN MYL2 NAA20 NAA38 NAA50 NACA2 NARS2 NASP NCAPH2 NDUFA1 NDUFB6 NDUFB8 NDUFB9 NDUFS5 NDUFS7 NDUFS8 NFU1 NKX2-5 NOL12 NONO NOP56 NOPCHAP1 NPM3 NR6A1 NSRP1 NUDT16L1 NUMA1 OLFML2A OPCML OTUB1 OTUD5 PAF1 PAN2 PARD3B PCGF3 PCID2 PCIF1 PEBP1 PES1 PFDN2 PGAM1 PHB2 PHC2 PNKD PNN POLR1D POLR2I POLR3K POMC POMT2 POPDC2 PPIA PPIH PPP1CB PPP1R1B PRELID1 PRRC2C PSMA5 PSMB3 PSMD11 PSMD9 PTGDS PTPMT1 PTPRS PYGO2 QSER1 QSOX2 RABIF RACK1 RAD9A RANBP2 RARS1 RASAL2 RBM24 RBM34 RBM5 RC3H2 REG4 RGMA RPE RPL10A RPL12 RPL13 RPL14 RPL18A RPL19 RPL21 RPL22 RPL23 RPL23A RPL24 RPL26 RPL27 RPL29 RPL30 RPL31 RPL32 RPL35 RPL35A RPL36 RPL37 RPL37A RPL38 RPL39 RPL5 RPL6 RPL7 RPLP0 RPLP1 RPS11 RPS12 RPS15 RPS17 RPS2 RPS23 RPS26 RPS27A RPS3A RPS4X RPS6 RPS8 RSBN1 RTN4IP1 SDHC SEC11C SEC13 SEC61A1 SEC61G SEMA3G SERF1A SERINC5 SETBP1 SETD9 SFRP1 SGSH SH3BGR SH3BGRL3 SHC1 SLC16A9 SLC22A23 SLC30A1 SLC37A2 SLC38A7 SLC43A3 SLC4A7 SLC7A3 SMAD2 SMAD6 SMARCE1 SMPD1 SNAP23 SNRPD3 SNRPF SNX12 SOCS1 SOD1 SOX11 SPON1 SPRYD3 SPTBN1 SRF SRP19 SRPK1 SSR2 SSR3 STOML2 SUMO2 SUMO3 SUPT5H SYT11 TAGLN TBC1D9B TBX5 TCEA2 TCF12 TCF4 TCF7L2 TEAD1 TEDC1 TFRC TGFBI TIMM13 TIMM8A TMA7 TMEM175 TMEM184B TMEM258 TMUB1 TMX2 TNC TNNT2 TNRC6B TNS3 TPM4 TPP1 TPR TPT1 TRAPPC3 TRIM55 TSNARE1 TUBB2B TUBG1 TXN TXN2 TXNDC12 UBAP2 UBE2M UBE2T UBR4 UGGT1 UQCR10 UQCR11 USF1 USP5 VASH1 VDAC2 WDR83OS WNT4 XPA YBX1 ZCCHC2 ZFHX4 ZIC3 ZMYND10 ZNF593 ZNF706 ZPR1

Column: pone.0169351.s006.xlsx-Sheet1-external_Gene_name_3
Genes (589): ABCB11 ABI1 ACLY ACSBG1 ACTG2 ADAM12 ADAM9 ADAMTS1 ADAMTS6 ADAMTSL1 ADCY6 ADD3 ADGRL3 AFDN AHNAK AK2 ALDH18A1 ALDH1A2 ALG6 ALG8 ANKRD9 ANP32E ANXA2 AP2M1 AP3M2 AP5M1 API5 APOB ARB2A ARCN1 ARF1 ARF6 ARFGAP2 ARG2 ARK2N ARL15 ARL6IP1 ARMC8 ARSJ ASH1L ASH2L ATAD1 ATN1 ATP13A4 ATP1A1 ATP2B1 ATP5F1A ATP6AP1 ATP6V0B ATRX AUTS2 B2M B3GALT6 B3GNT2 B4GALT4 BABAM2 BAHCC1 BASP1 BAZ1A BAZ2A BCAR1 BEND5 BET1 BICDL1 BLCAP BLM BRD2 BRSK2 BTF3 BTG1 C19orf44 CA9 CACNA1E CADM1 CAPZA1 CARF CBFB CBX1 CBX3 CCDC102A CCDC125 CCDC73 CCNH CCR7 CD151 CDC42 CDC42BPB CDCA2 CDH1 CDH11 CDH2 CDK5RAP1 CDON CENPH CENPN CEP68 CEP78 CER1 CFC1 CHD6 CHKA CHRNA10 CHST12 CITED2 CLDND1 CLSTN3 CNNM4 CNTFR COL4A6 COLEC12 COLGALT1 COPA COPG1 COPS5 COX6C CPN1 CPSF2 CPSF7 CR1L CREB5 CREM CRLS1 CRY2 CRYM CS CSNK2A2 CSTA CTNNB1 CTPS1 CTSV CUL4A CXADR CYP26A1 CYP26C1 CYP51A1 DACH1 DAG1 DARS1 DCAF13 DDOST DDX46 DEF8 DEPDC1B DGCR6 DIRAS1 DISP2 DKK3 DNAAF2 DNAJC1 DNAJC30 DNAL4 DPP9 DRC5 DTX4 DYNLL2 ECE1 EEF1B2 EEF2 EEF2KMT EFNA5 EHBP1 EIF2AK1 EIF2D EIF4A2 EIF4G1 EIF5A2 ELMO1 ENO1 ENO2 EPCAM EPS15L1 ERP29 ETFDH EYA3 FADS2 FAM181B FAM3C FAM43A FANCC FBN2 FBXO21 FBXO28 FGF13 FGFR2 FHIP2B FOXM1 FRZB FSCN1 FST FUT4 G3BP1 GAMT GCSH GDI2 GET1 GHDC GHITM GJC1 GLDN GLE1 GLUL GMEB2 GNB1 GNG7 GOT2 GPC4 GPC6 GPRC5C GRAMD2B GREB1 GRK5 GSN GTF2IRD1 GUCA1C HADHA HAUS6 HIP1 HMGA2 HMGN1 HNF1A HNRNPA2B1 HNRNPK HNRNPR HP1BP3 HSD17B12 HSP90AA1 HSP90AB1 HSP90B1 HSPA8 HTRA1 ICMT ID2 IGF2BP3 IMPDH2 INPP5A INTS14 IPO11 IPO7 ISL1 ITGB3 ITGB5 JAG1 JMJD1C KANK1 KAT2A KCNG3 KCNH5 KCTD2 KIF21B KIF26A KIF7 KMT2C KPNA2 KTN1 LAMA2 LAPTM4A LARGE1 LARP7 LASP1 LBR LCMT1 LDHA LEPROTL1 LGMN LIMS1 LMAN1 LMF2 LMNB2 LMO1 LONP1 LPAR2 LRP1 LRPAP1 LRWD1 MACO1 MADD MAML2 MAP2K5 MAP7D1 MAPK6 MAST4 MAU2 MCC MCM3 MCM5 MCU MEAF6 MED16 MFSD1 MFSD12 MGST1 MINDY2 MIS18BP1 MKS1 MMD MNAT1 MON1A MPPED2 MRPS17 MRPS27 MRPS30 MRPS35 MT-ND6 MTA1 MTBP MTFR1 MTPAP MTREX MXD4 MYBL2 MYH10 MYH9 NDUFA5 NDUFAF2 NEDD4L NEFM NEIL3 NET1 NFE2L1 NFS1 NKX6-2 NLRC3 NOA1 NOP2 NR2C1 NRBP1 NRDC NRP2 NSA2 NT5C1A NT5DC2 NTRK3 NUAK2 NUP214 NUP62 OAZ1 ODC1 OFD1 OIP5 OLIG2 OMA1 OPHN1 OPTC ORC1 P3H3 P4HA3 P4HB PABPC1 PAFAH1B2 PAICS PAIP2 PAM PARP16 PCDH8 PCNA PCNP PDHA1 PDIA4 PDIA6 PELI2 PFN2 PGM1 PGRMC2 PHLDB1 PIAS4 PIGG PIK3CB PKDCC PKM PLCH1 PLOD1 PLOD2 PLPP1 PLPP2 PLXNA2 PNRC1 POFUT4 POLA1 POLE2 PPIG PPM1G PPME1 PPP1R14C PPP1R2 PPP1R36 PPT1 PRDX1 PRPF39 PRTG PSMA2 PSMD13 PSMD2 PSMD6 PTGR1 PTK7 PTPRA PTPRF PUS1 PYURF RAB11A RAB18 RAD1 RAD17 RAD23B RAD51B RAE1 RASGEF1A RASSF8 RBBP4 RBM17 RBMS2 RBPJL RECQL4 RETREG3 RFC3 RFXAP RMND5A RNF13 RNF145 ROMO1 ROR2 RPRD1B RRM1 RTF1 RTN4 SALL1 SAV1 SCAF4 SCAP SCARB2 SCD SCG2 SCG3 SCN8A SCNM1 SCP2 SEMA4G SERINC1 SET SF3A1 SF3B4 SFMBT1 SFRP2 SFT2D1 SGCD SGO1 SIKE1 SIL1 SLC12A4 SLC16A1 SLC20A1 SLC29A4 SLC30A5 SLC33A1 SLC35E2B SLC38A10 SLC39A11 SLC8B1 SMAP2 SMARCA5 SMARCC1 SMC2 SMC5 SMPDL3B SMYD2 SNAPC3 SNAPC4 SNED1 SNX4 SPEN SPG7 SPRTN SPTBN2 SPTLC1 SREBF2 SRFBP1 SRP68 SRP72 SRP9 SRRM1 SRSF1 SRSF2 SRSF3 SRSF5 SRSF6 SS18 SSR1 ST3GAL4 STAMBPL1 STRN3 STT3A STXBP1 SUB1 SULT1E1 SVEP1 SYN3 SYNGR2 SYT8 SZT2 TACC3 TAF1D TAF2 TAOK3 TARDBP TASP1 TBL1XR1 TBXAS1 TBXT TCTN2 TES THBS4 THG1L TK1 TKFC TLE1 TLE4 TLL1 TM9SF3 TMED2 TMEM120A TMEM131L TMEM132D TMEM167A TMEM178B TMEM220 TMEM35A TMEM38A TMEM59 TMSB4X TNPO3 TOMM70 TOR1AIP1 TOR1B TPM1 TRA2A TRMT61A TSN TSPAN13 TSPAN3 TTC14 TUBB TXNL4B TYMS UBE2O UBE3A UBLCP1 UFL1 UGT8 UNC119B UNC13C UNG UQCRQ USP19 USP22 USP37 VAV3 VIM VPS26B VPS41 WBP11 WDR36 WDR5 WDR77 WDR82 WFS1 WLS WTAP WWP2 XIRP1 XPO5 XRCC4 YTHDC2 YTHDF2 YWHAE YWHAQ YWHAZ ZC3H13 ZC3H18 ZCRB1 ZDHHC6 ZFYVE21 ZFYVE26 ZIC1 ZNF503 ZNF521 ZNF609 ZNF644 ZRANB2 ZWILCH

Column: pone.0169351.s004.xlsx-1201_out-Wikigene_name
Caption: 2013. Afterwards, the number of differentially expressed transcripts increased from 363 [20] to 1201 (**S2 Table**)  List of 1201 Differentially-Expressed Transcripts in Experimentally-Naïve, Alcohol-Vulnerable versus Alcohol-Resistant Cranial Neural Foldsas Mapped onto the Galgal4 e73 Assembly.Red boxes indicate genes having different annotation entries. This table represents a reanalysis, using new annotations, of the sequencing data originally described in [18].(XLSX)  Click here for additional data file
Genes (960): ABCB11 ACLY ACSBG1 ACTA2 ACTB ACTC1 ACTG1 ACTG2 ACVR2B ADAM12 ADAM15 ADAM17 ADAM9 ADAMTS1 ADAMTS6 ADAMTSL1 ADD3 ADGRL3 AFDN AK2 AKAP12 ALDH18A1 ALDH1A2 ALDOC ALG6 ALG8 ALX4 ALYREF ANKRD9 ANP32A ANP32B ANP32E ANXA2 AP2M1 AP3M2 AP3S2 AP5M1 APH1A API5 APLNR APOA1 APOB ARB2A ARCN1 ARF1 ARFGAP2 ARG2 ARK2C ARL1 ARL15 ARL6IP1 ARL6IP4 ARMC8 ARNT ARRDC3 ARSJ ASCC1 ASH1L ASH2L ASTL ATAD1 ATN1 ATP13A4 ATP1A1 ATP2B1 ATP5F1A ATP5F1B ATP5MC1 ATP5MK ATP5PD ATP6AP1 ATP6V0B ATP6V0C ATP6V1A ATRX AUP1 AURKAIP1 AUTS2 B2M B3GALT6 B3GNT2 B4GALT1 B4GALT4 BABAM2 BASP1 BAZ1A BCAR1 BCL11B BEND5 BET1 BIN1 BLM BOP1 BRD2 BRSK2 BSG BTF3 BTG1 BUD13 BUD31 C1QBP CA9 CALM1 CAPRIN1 CAPZA1 CAPZB CARF CBFB CBX1 CBX3 CCDC102A CCDC125 CCDC50 CCDC73 CCNH CCR7 CCT3 CD109 CD151 CD164 CD47 CDC26 CDC42 CDC42BPB CDCA8 CDH1 CDH11 CDH2 CDK1 CDK10 CDK5RAP1 CDON CENPA CENPH CENPN CEP68 CEP78 CER1 CETN2 CFC1B CHAF1A CHCHD2 CHD6 CHRD CHRNA10 CHST12 CHURC1 CITED2 CITED4 CLCN6 CLDN12 CLDND1 CLK1 CLK3 CLSTN1 CLSTN3 CLTA CNIH1 CNTFR CNTN5 COL1A1 COL4A6 COLEC12 COPA COPG1 COPS5 COX5A COX6C COX7C COX8A CPN1 CPSF2 CPSF7 CR1L CREB5 CREM CRLS1 CRMP1 CRY2 CRYM CSDE1 CSNK2A2 CSPG5 CST3 CSTA CTNNB1 CTPS1 CTSD CTSV CUL4A CXADR CXCL12 CYP26A1 CYP26C1 CYP51A1 DACH1 DACT2 DAG1 DARS1 DBI DBN1 DCAF12 DCAF13 DCAKD DCTN3 DDOST DDX27 DDX46 DEF8 DEPDC1B DGCR6 DKK1 DKK3 DMXL1 DNAAF2 DNAJB11 DNAJC1 DNAJC2 DNAJC30 DNAL4 DNMT3A DOHH DPM2 DPP7 DPP9 DRC5 DSTN DTX4 DYNLL1 DYNLL2 DYNLRB1 DYSF EBNA1BP2 ECE1 EEF1A1 EEF1B2 EEF2 EEF2KMT EFNA5 EHBP1 EIF1 EIF1AY EIF2AK1 EIF2D EIF3D EIF4A2 EIF4E2 EIF4EBP1 EIF4G1 EIF4G2 EIF5A2 EIPR1 ELMO1 ELOA ELOVL1 ENO1 ENO2 EPCAM EPHA4 EPHB6 EPHX2 EPS15L1 ERP29 ETFDH EXOC3L1 EXOC4 EYA3 FADS2 FAM3C FAM43A FANCC FAT1 FBLN1 FBN3 FBXO21 FBXO22 FBXO28 FCRL2 FCSK FGF13 FGFR2 FLT4 FLVCR1 FOXM1 FPGS FRZB FSCN1 FST FSTL1 FTH1 FUBP1 FUS FUT4 FXYD6 FZD4 G3BP1 GALNT6 GAMT GAPDH GATA6 GCSH GDF3 GDI2 GET1 GHDC GHITM GJC1 GLDN GLUL GMEB2 GNB1 GNPTAB GOT2 GPC4 GPC6 GPRC5C GPX4 GRAMD2B GREB1 GRK5 GSK3B GSN GTF3C6 H2AZ1 H2AZ2 H3-5 HADHA HAUS6 HDAC8 HDDC2 HDGF HDLBP HECA HINT1 HIP1 HIPK2 HMGA2 HMGN1 HNF1A HNRNPA0 HNRNPA2B1 HNRNPAB HNRNPD HNRNPH3 HNRNPK HNRNPR HOXA1 HP1BP3 HPS1 HRAS HSBP1 HSD17B12 HSP90AB1 HSP90B1 HSPA8 HTRA1 IAH1 ICMT ID2 IDH2 IFRD1 IGF2BP3 IGSF21 IL1B ILDR2 ILF2 IMMT IMPDH2 INPP5A INTS14 IPO11 IPO7 ISL1 ITGB3 ITGB5 IVNS1ABP JADE3 JAG1 JMJD1C JPH3 KANK1 KARS1 KAT2A KCNG3 KCNH5 KCNQ2 KCTD2 KIF21B KIF26A KIF7 KIFC3 KIRREL3 KIT KLHL36 KPNA2 KTN1 LAMC1 LAMTOR5 LAPTM4A LARGE1 LARP7 LASP1 LBR LCMT1 LDHA LEPROTL1 LGMN LIMS1 LIMS2 LIN28A LIN28B LMAN1 LMF2 LMNB2 LNX2 LONP1 LPAR2 LPP LRP1B LRPAP1 LRRN1 LSM1 LTF LUC7L2 MACO1 MADD MAGOH MAK16 MAML2 MAN2C1 MAP2K5 MAP7D1 MAPK6 MAST4 MAU2 MCAT MCC MCM3 MCM5 MCRS1 MCU MDK MED16 MELK MEOX1 METRNL MFSD1 MFSD12 MGST1 MID1 MINDY2 MKS1 MLLT1 MMD MMP15 MNAT1 MOGAT2 MON1A MPI MPPED2 MRPL17 MRPL28 MRPL50 MRPS17 MRPS21 MRPS27 MRPS30 MRPS34 MRTO4 MT-ATP6 MT-CO1 MT-CO2 MT-CO3 MT-CYB MT-ND2 MT-ND3 MT-ND4L MT-ND6 MTA1 MTBP MTFR1 MTM1 MTPAP MTREX MVD MVK MXD4 MYBL2 MYCN MYH10 MYH9 MYL2 NAA20 NAA38 NAA50 NARS2 NASP NCAPH2 NCBP2 NDUFA1 NDUFA5 NDUFAF2 NDUFB6 NDUFB8 NDUFB9 NDUFS5 NDUFS7 NDUFS8 NDUFV1 NEDD4L NEFM NET1 NFE2L1 NFS1 NFU1 NIPBL NKX2-5 NKX6-2 NLRC3 NOA1 NOL12 NONO NOP56 NPEPPS NPM3 NR2C1 NR6A1 NRBP1 NRDC NSA2 NSRP1 NT5DC2 NTRK3 NUDT16L1 NUMA1 NUP214 NUP62 NUP98 OAZ1 ODC1 OFD1 OIP5 OLIG3 OMA1 OPTC ORC1 P3H3 P4HA3 P4HB PA2G4 PABPC1 PACS1 PAFAH1B2 PAICS PAIP2 PAM PAN2 PBX1 PCDH8 PCDHB15 PCGF3 PCID2 PCIF1 PCNA PCNP PDHA1 PDIA4 PDIA6 PEBP1 PELI2 PES1 PFN2 PGAM1 PGM1 PGRMC2 PHB2 PIAS4 PIGG PIK3CB PKM PLCH1 PLOD1 PLOD2 PLPP1 PLXNA2 PNKD PNRC1 POFUT4 POLA1 POLE2 POLR2I POLR3K POM121 POMC POMT2 POPDC2 PPIA PPIG PPIH PPM1G PPME1 PPP1CB PPP1R1B PPP1R2 PPP1R36 PPT1 PRDX1 PRELID1 PRPF39 PRTG PSMA2 PSMA5 PSMB3 PSMD11 PSMD2 PSMD6 PSMD9 PTGDS PTGR1 PTK7 PTPMT1 PTPRA PTPRF PTPRS PUS1 QSER1 QSOX2 RAB11A RAB18 RABIF RACK1 RAD1 RAD17 RAD23B RAD51B RAD9A RANBP2 RARS1 RASA1 RASA4 RASAL2 RASGEF1A RASSF1 RASSF8 RBBP4 RBBP6 RBM17 RBM24 RBM34 RBPJL RC3H2 REG4 RETREG3 RFC3 RFXAP RGMA RHBDF1 RMND5A RNF13 RNF145 RNF220 ROMO1 ROR2 RPE RPL10A RPL11 RPL12 RPL13 RPL14 RPL17 RPL18A RPL19 RPL21 RPL22 RPL23 RPL23A RPL24 RPL26L1 RPL27 RPL29 RPL31 RPL32 RPL35 RPL35A RPL36 RPL37 RPL37A RPL38 RPL39 RPL5 RPL6 RPL7 RPLP0 RPLP1 RPRD1B RPS10 RPS11 RPS12 RPS15 RPS23 RPS26 RPS27A RPS3A RPS4X RPS6 RPS8 RRM1 RSBN1 RTF1 RTF2 RTN4 RTN4IP1 SALL1 SAP18 SAV1 SCAF4 SCAP SCARB2 SCD SCG2 SCG3 SCN8A SCP2 SEC11C SEC13 SEC61A1 SEC61G SEMA3B SEMA3G SERF1A SERINC1 SERINC5 SESN2 SET SETD9 SF3A1 SF3B4 SFRP1 SFRP2 SFT2D1 SGCD SGO1 SGSH SH3BGR SH3BGRL3 SHC1 SIKE1 SIL1 SLC12A4 SLC16A1 SLC16A9 SLC20A1 SLC22A23 SLC29A4 SLC30A1 SLC30A5 SLC33A1 SLC35E2B SLC37A2 SLC38A7 SLC39A11 SLC43A3 SLC7A3 SLC8B1 SMAD6 SMARCA5 SMARCC1 SMARCE1 SMC2 SMPDL3A SMPDL3B SMYD2 SNAP23 SNAPC3 SNRPD3 SNRPF SNX12 SNX4 SOCS1 SOD1 SOX11 SOX7 SPEN SPG7 SPON1 SPRTN SPTBN1 SPTLC1 SREBF2 SRF SRFBP1 SRP19 SRP68 SRP72 SRP9 SRPK1 SRRM1 SRSF1 SRSF2 SRSF3 SRSF5 SS18 SSR1 SSR2 SSR3 ST3GAL4 STAMBPL1 STRN3 STXBP1 SUB1 SULT1E1 SUMO2 SUMO3 SUPT5H SVEP1 SYN3 SYNGR2 SYT11 SYT8 TACC3 TAF1D TAF2 TAGLN TAOK3 TARDBP TASP1 TBC1D9B TBL1XR1 TBX5 TBXAS1 TBXT TCEA2 TCF12 TCF7L2 TEAD1 TES TFRC TGFBI THBS4 THG1L THY1 TIMM8A TK1 TLE1 TLE4 TLL1 TM9SF3 TMA7 TMED2 TMEM101 TMEM120A TMEM131L TMEM132A TMEM132D TMEM167A TMEM175 TMEM178B TMEM184B TMEM220 TMEM258 TMEM35A TMEM38A TMEM59 TMSB4X TMUB1 TMX2 TNC TNNT2 TNPO3 TNRC6B TOMM5 TOMM70 TOR1AIP1 TOR1B TPM1 TPP1 TPR TPT1 TRA2A TRAPPC3 TRIM55 TRMT61A TSN TSPAN13 TSPAN3 TTC14 TUBA1C TUBB2B TUBG1 TWF2 TXN TXN2 TXNDC12 TXNL4B TYMS UBE2O UBE2T UBE3A UBLCP1 UBR4 UFL1 UGGT1 UGT8 UHRF1 UNC119B UNC13C UNG UPK3BL1 UQCR10 UQCR11 UQCRQ USF1 USP22 USP37 USP5 VASH1 VAV3 VDAC2 VIM VPS26B VPS41 WBP11 WDR36 WDR5 WDR77 WDR83OS WFS1 WLS WNT4 WSB1 WTAP WWP2 XIRP1 XPA XPO5 YBX1 YTHDC2 YTHDF2 YWHAE YWHAQ YWHAZ ZC3H13 ZCCHC2 ZCRB1 ZDHHC6 ZFYVE21 ZIC1 ZIC3 ZNF503 ZNF521 ZNF562 ZNF593 ZNF599 ZNF609 ZNF644 ZNF706 ZPR1 ZRANB2 ZSWIM6 ZWILCH
